Source: Rummagene, which extracts columns of genes from supplementary tables. Genes are given as human symbols even where the study used another organism, and not in the table's order.

Genes (5): TBXT DOCK11 GGT1 ITGA2B GCG
Column: 12870_2022_3943_MOESM1_ESM.docx-2-Alleles
Caption: order to observe phenotypic diversity induced by drought, we estimated and analyzed Pro and H**2**  Additional file 1

Paper: PMC9746221
